Paper: PMC3765626
Gene lists read by software from the paper's tables and supplementary files (Rummagene). Names were converted to human gene symbols, whatever the organism studied; row order is not kept.

Column: 1476-511X-12-126.nxml--Gene_symbol
Caption: enzymes of the mevalonate pathway; this effect was pronounced by higher concentration of simvastatin (1**2**)  The effect of simvastatin on expression of genes involved in lipid metabolism in MiaPaCa-2 cells6 μMHMGCS1HMGCRMVDPPAP2AAGPAT2ACSS2ABCA7
Genes (7): ABCA7, ACSS2, AGPAT2, HMGCR, HMGCS1, MVD, PLPP1
